Paper: PMC10657454
Gene lists read by software from the paper's tables and supplementary files (Rummagene). Names were converted to human gene symbols, whatever the organism studied; row order is not kept.

Column: 41598_2023_47367_MOESM1_ESM.xls-Results-Well
Caption: Supplementary Information 1
Genes (13): ACKR2, C2, C3, C4A, C5, C6, C7, CD80, DIO2, DIO3, MAB21L3, PLEKHM1, TWF1
